Source: Rummagene, which extracts columns of genes from supplementary tables. Genes are given as human symbols even where the study used another organism, and not in the table's order.

Genes (8): KCNJ8 DSG2 MYBPC3 SCN5A MYH7 LMNA TNNT2 RYR2
Column: jbm-4-3-e78.nxml--Gene

Paper: PMC6706106
